Paper: PMC13764052
Source: Rummagene, which extracts columns of genes from supplementary tables. Genes are given as human symbols even where the study used another organism, and not in the table's order.

Column: v1.xml-Table_8-Transcript
Genes (7): GAPDH COL3A1 SHH GLI2 GLI1 ALDH1A1 SMO
